Source: Rummagene, which extracts columns of genes from supplementary tables. Genes are given as human symbols even where the study used another organism, and not in the table's order.

Genes (5): ABCB1, ABCC1, TNF, TOP2A, XDH
Column: Table1.xlsx-Sheet1-Protein; Table2.xlsx-Sheet1-Protein

Paper: PMC10991710
